Paper: PMC9938264
Gene lists read by software from the paper's tables and supplementary files (Rummagene). Names were converted to human gene symbols, whatever the organism studied; row order is not kept.

Column: 41598_2023_29971_MOESM1_ESM.xlsx-PBMC_CD4_PD1-Ensembl_ID
Caption: CTLA-4, LAG3 and TIGIT, and several non-coding miRNAs including MIR155HG (Fig. 1d, Table 1, **Supplementary Data**)  Supplementary Information 1
Genes (502): CCN2, APOBEC3C, CD99, PLXND1, PTPN18, RNF214, TNS1, SMARCA1, GLB1, CDKN1A, ZBTB38, CRTAC1, AK5, CD74, ZC2HC1A, MRPS25, IGF1R, PCSK5, CISH, ZNF609, EPSTI1, PCED1B, NHERF1, PTTG1, PSMA4, NCR3, AMIGO1, KRT73, PFKP, CMC1, PTPN13, CA6, LMO4, TNFRSF4, GTSE1, BCAS4, MAP3K5, VIPR1, KRT2, ST3GAL1, DYNLL1, ATP6V1D, CTTNBP2NL, SH3BGRL3, CD7, GADD45G, HLA-DMA, SATB1, IL18R1, CD84, GAPDH, CCR5, EFEMP1, CDKN2A, SLAMF7, IL4R, GSAP, RNF175, ARPC5L, RAB37, RBMS1, MCM6, SPATS2L, IQGAP2, ATP2B4, ARHGAP10, S100A4, PRR5L, TMIGD2, LUM, PLAAT3, CKS2, QTMAN, MYOF, TBK1, HMGB2, CARD16, IKZF3, CD226, NME4, BHLHE40, LGALS1, ARHGAP18, S100A10, LGALS3, TMX4, CD58, IGFBP4, ACTN1, DOCK9, EPPK1, CDC25C, CASP1, CDKN2C, MLLT3, TNIP1, APOL1, PPP1R16B, SSBP4, SMAD1, SKAP2, IL1R1, FOXP1, CDC42EP3, SKA1, CENPF, GALM, CXCR3, SNX10, PTMS, FEN1, SHMT2, CD59, LAG3, FAM111B, CLIC3, RHOC, CCDC50, SNTB1, PRDX1, SYT11, EZH2, IFI44, LHFPL6, HLA-DRB1, PMVK, HLA-DQB2, PDZD11, LRRN3, LDLRAD4, EXPH5, SMS, SAMD3, RNF19A, BIRC5, FHIT, MT2A, APOBEC3D, DPYSL2, NELL2, GNG4, ANXA2, SREBF1, KCNQ1, PSMD8, CD300A, DGKD, VWF, TRABD2A, HLA-DRA, SQOR, ATM, MGAT4A, DOK2, CXCL13, HLA-DQB1, PHLDA1, PBK, MT1E, CHD7, POSTN, PLEKHB1, RORC, NIBAN1, SERPING1, PPP4R1, ITM2A, PHTF2, USP46, RCAN2, BEX4, NCAPH, PGAM1, RFLNB, SPN, YPEL1, TSPAN5, SPP1, CLIC1, SLC8B1, ITGB1, TBCB, GZMA, JAKMIP1, TIFA, PLEKHF1, ABLIM1, CHST7, KCNK5, CHRNA1, PLVAP, BGN, TPST2, PKMYT1, DENND5A, CTSC, AUTS2, ASB2, APOBEC3G, NEIL3, APBA2, NDC80, CCR4, SAMSN1, PHTF1, OSTF1, MLF1, PRKCA, LMCD1, GZMK, SEC11C, NUSAP1, FGFR1, OPTN, CDT1, NUCB2, SPPL2A, TOX, YWHAH, NHSL2, COL4A1, PDE3B, CYB561, FHIP2A, JPT1, ETV7, RPS3A, TPX2, RIN3, MAN1C1, CENPM, TBX21, TYMP, STOM, RNF207, SMC4, CAPG, PIEZO1, MYO5A, COTL1, SMAD3, H1-5, SLC35D2, IRF5, RNF157, CITED4, DUSP5, PREX1, CENPU, MYO1G, NBEAL2, CHST11, RDH10, YWHAQ, OASL, IGFL2, TBXAS1, PSTPIP1, HLA-DPB1, PGGHG, PLTP, PMAIP1, DTL, MAP4K1, GBP5, TIMP3, CD55, IL12RB1, RGS1, IL6ST, ZDHHC13, ACOT9, KEAP1, TOX2, CST7, GBP1, STX16, HJURP, ARAP2, SAT1, ADTRP, NINJ2, TPM4, SRGAP2, RHOG, MYBL2, ICA1, TNFAIP6, MAF, USP11, PGAP6, DUSP6, SRGN, KIF20A, HLA-DRB5, SCML1, CALHM2, TMEM204, SLC9A9, PDE7A, TINAGL1, GPR25, ZC3H12A, SLAMF6, SLAMF1, LEF1, CDCA7, HELLS, OGDH, MELK, PYHIN1, MAML2, PLXDC1, MYO7A, CERKL, HLA-DQA1, CORO1C, TOP2A, CERS6, CLDND1, STAM, DBI, COL4A2, ACTN4, TSHZ3, ADAM15, ZBTB4, DAB2, FAM53B, WSB2, CCDC167, IL32, HBB, TNFRSF1B, RILPL2, ARHGAP35, ARPC4, PPM1G, ZEB2, RAP2A, PALS2, IFNG, TUBB4B, TSPOAP1, BACH2, TXN, ARPC1B, TMEM273, STX11, PRXL2A, NOG, IRAK2, HLA-DQA2, CDC20, NCF4, RNASE1, MRPL10, MYO1E, TCF7, CD200, ANXA1, CCR7, MXD4, DUSP10, TUBB, GLCCI1, EPHX2, F2R, CRTC3, CCN1, MAP3K8, DEPDC1B, HTRA1, OGFRL1, GMNN, PLEKHG3, A2M, TIMP1, ITPRIPL1, TYMS, CD79B, GET3, MYC, TRIB1, AHNAK, MCOLN2, ANXA4, TMEM220, RETREG1, DPP4, KLRB1, PDK1, RAPGEF1, SLC7A5, OAS1, TM4SF1, BATF, ANXA5, SLC1A5, C12orf75, HLA-DPA1, LMNA, CD82, KIF14, RNF144A, ADPRM, ACOT7, TRADD, MKI67, HNRNPLL, MICAL2, VANGL1, CHMP2A, SIAH2, PDIA6, RPL39L, S100A11, BTG3, CAMK4, FCRL3, DACT1, SORCS3, ATAD2, DIAPH3, SLC6A6, VCAM1, CCNA2, AIRIM, TROAP, IL2RB, TMEM120A, LRRC2, GLIPR2, ST8SIA1, RCAN3, MYO15B, SVIP, KIF4A, PRKD3, DTHD1, RAB27A, GTF3C6, PAM, BLVRA, TLE2, PLS3, DLGAP5, PFN1, SIT1, CHN1, RAP2B, ITGB1BP1, SLF1, LTBP3, SMIM43, APOBEC3H, CMTM6, DLG3, ATP6V0D1, ADAMTS1, SLC22A17, CDKN3, CDK2AP2, PTPRJ, CTSH, MYO1F, TIGIT, SH2D2A, PRF1, SEPTIN11, PDCD1, ALOX5AP, CORO1B, GSTM2, ITGA6, TNFRSF18, CD63, RRM2, PCLAF, NCALD, RABGAP1L, ZNRF1, FAS, MIS18BP1, CGAS, CTLA4, OXNAD1, LIMS1, TXK, CMC2, NEDD9, E2F8, NPDC1, GPR137B, PDK4, NAT9, PSMB9, CADM1, COL18A1, PLEKHG1, PHACTR2, TK1

Column: 41598_2023_29971_MOESM1_ESM.xlsx-PBMC_CD4_PD1-Associated_Gene_Name
Caption: CTLA-4, LAG3 and TIGIT, and several non-coding miRNAs including MIR155HG (Fig. 1d, Table 1, **Supplementary Data**)  Supplementary Information 1
Genes (500): KRT73, CD226, ITM2A, LIMS1, PIEZO1, LMNA, HBB, ITGB1BP1, PLTP, H1-5, AHNAK, NME4, VANGL1, RIN3, DPYSL2, NELL2, RHOC, PLXND1, TMEM204, GSTM2, RNF19A, STX11, KIF4A, CLDND1, TUBB4B, PSMB9, CORO1B, SPATS2L, RAB37, STAM, NBEAL2, PLXDC1, BTG3, RAP2B, NPDC1, CENPM, IL12RB1, SKAP2, CDCA7, SIAH2, EFEMP1, NCF4, PLVAP, PFKP, ABLIM1, CD74, CD58, TPM4, SNTB1, CORO1C, CYB561, CHRNA1, CDK2AP2, TMIGD2, CRTAC1, BHLHE40, PRKCA, PGGHG, ARAP2, HLA-DRA, TLE2, CHST11, PHTF1, SKA1, CLIC1, CTSC, NIBAN1, CERKL, ATP6V1D, IL6ST, DUSP10, WSB2, PDE3B, SMAD1, TK1, PPM1G, MELK, NEDD9, CTTNBP2NL, FAM53B, APOBEC3H, ADAMTS1, PDIA6, SHMT2, MT1E, OGFRL1, COL4A1, ACTN4, PGAP6, CAMK4, IGFL2, RAPGEF1, IL1R1, CD99, MCM6, ATAD2, EPSTI1, PRDX1, YPEL1, RORC, PLAAT3, IRAK2, FOXP1, CADM1, HLA-DQB2, GLB1, ZC2HC1A, TPST2, KRT2, RABGAP1L, LHFPL6, BACH2, SIT1, TNFRSF4, GBP5, MGAT4A, TIMP1, CRTC3, CD84, SAMSN1, CENPF, TUBB, DEPDC1B, TM4SF1, ZC3H12A, DTHD1, ADAM15, CDKN2A, PCSK5, PKMYT1, MYO1G, KCNK5, NINJ2, FEN1, PHACTR2, SRGAP2, SEC11C, EXPH5, TBXAS1, PRKD3, TRADD, RPL39L, TMX4, GNG4, DBI, TSHZ3, ST8SIA1, TYMP, MICAL2, HLA-DQA1, CITED4, DPP4, PFN1, PDCD1, PTPRJ, FCRL3, CCR4, USP46, LGALS1, DGKD, NOG, SAT1, ANXA5, MYOF, RNF144A, LMCD1, MYO7A, MAP3K8, RDH10, PRR5L, TNFRSF1B, VIPR1, CHMP2A, SLAMF1, IL2RB, GMNN, GTSE1, SNX10, LRRN3, PRXL2A, OAS1, IL4R, ACOT7, TRABD2A, S100A10, KIF14, ARPC5L, SCML1, ANXA2, MXD4, ARHGAP10, OSTF1, TIMP3, PBK, CENPU, LAG3, RNASE1, TXN, IL18R1, IRF5, EPHX2, PLS3, POSTN, MLLT3, S100A11, CDKN3, BGN, PYHIN1, CMC2, PLEKHG3, CGAS, OXNAD1, SORCS3, CCR5, FHIP2A, LMO4, ETV7, SH2D2A, ARHGAP35, CCDC167, TOP2A, RILPL2, CXCL13, SSBP4, OPTN, GADD45G, CARD16, ZBTB38, CAPG, DOCK9, GBP1, SVIP, ZEB2, ALOX5AP, SLC9A9, RPS3A, MAF, RNF207, HJURP, RAB27A, MAP4K1, A2M, CST7, MYO1F, MYBL2, MYO15B, NAT9, SMS, ASB2, APBA2, GTF3C6, CDT1, USP11, OASL, DYNLL1, SMIM43, ST3GAL1, MYO1E, TMEM220, NHERF1, PTMS, C12orf75, PDK1, LTBP3, BLVRA, TIGIT, TBCB, KEAP1, HNRNPLL, CA6, RNF157, LRRC2, IL32, TBK1, SH3BGRL3, RNF214, BCAS4, PDE7A, DUSP6, DLGAP5, AMIGO1, TXK, LEF1, PPP1R16B, GLIPR2, PSMD8, HLA-DRB1, FGFR1, RNF175, TIFA, ITPRIPL1, TMEM120A, MLF1, CMTM6, RAP2A, SLF1, NUSAP1, LGALS3, IGFBP4, S100A4, DACT1, CD300A, TPX2, CCNA2, TBX21, PHTF2, CMC1, SAMD3, DAB2, HELLS, MIS18BP1, PSTPIP1, AK5, SERPING1, ATP2B4, SPP1, TINAGL1, MAN1C1, NEIL3, ACOT9, PDZD11, EPPK1, ZDHHC13, SLC7A5, NDC80, IKZF3, PDK4, TCF7, RGS1, BEX4, AUTS2, PLEKHF1, CD59, GAPDH, ANXA4, EZH2, E2F8, CISH, STOM, PRF1, CDC20, CDKN1A, APOL1, FAS, SATB1, OGDH, TNFRSF18, TNS1, CDC25C, PLEKHB1, PGAM1, APOBEC3D, PAM, PCLAF, SLAMF6, COL18A1, ATM, CD200, NCALD, SRGN, KCNQ1, GZMA, TMEM273, CHST7, LDLRAD4, CCDC50, HLA-DMA, MT2A, CTSH, JPT1, ATP6V0D1, RBMS1, DUSP5, TNFAIP6, PHLDA1, YWHAH, NHSL2, APOBEC3C, YWHAQ, BATF, ITGB1, PTPN13, SYT11, GET3, SLC8B1, HLA-DPA1, SLC1A5, MAML2, SLC35D2, HLA-DQB1, HLA-DPB1, RFLNB, SMARCA1, ICA1, GSAP, HLA-DQA2, MCOLN2, IFI44, ARPC1B, ZNF609, FAM111B, TRIB1, F2R, TSPOAP1, ZBTB4, DTL, TSPAN5, CALHM2, DLG3, COTL1, ADTRP, CD82, AIRIM, RETREG1, CD79B, GZMK, VWF, IFNG, SQOR, ANXA1, SMAD3, KIF20A, HMGB2, DENND5A, PTPN18, MRPL10, CDC42EP3, PREX1, CDKN2C, PMAIP1, NCR3, SPN, SLAMF7, CASP1, CXCR3, TYMS, GALM, ARHGAP18, TNIP1, FHIT, DOK2, PLEKHG1, SREBF1, MRPS25, NCAPH, SPPL2A, SLC22A17, TOX, JAKMIP1, MYC, SMC4, CTLA4, CCN2, GPR25, HTRA1, HLA-DRB5, IGF1R, MAP3K5, MYO5A, RCAN3, STX16, APOBEC3G, CCR7, TOX2, CKS2, NUCB2, KLRB1, CCN1, CERS6, CLIC3, RRM2, ITGA6, ARPC4, RCAN2, CHD7, DIAPH3, ZNRF1, VCAM1, PPP4R1, ACTN1, PCED1B, CHN1, TROAP, CD7, LUM, PSMA4, GLCCI1, COL4A2, CD55, SLC6A6, PTTG1, PMVK, CD63, GPR137B, BIRC5, ADPRM, RHOG, QTMAN, MKI67, IQGAP2

Column: 41598_2023_Article_29971.nxml--CD4
Caption: RA patients prior to tDMARD treatment commencement. Patient characteristics are shown in Supplementary Table **1**  Table summarising significantly enriched genes of interest in CD4+ PD-1+ isolated from baseline RA PBMCs, as compared with CD4+ PD-1− cellsGeneIL21-AS1CXCL13TNFAIP6IFNGMIR4435-2HGTOXLAG3GZMKMIR155HGTIGITCXCR3TNFRSF18GZMATBXAS1IRF5ANXA2MAFTNFRSF4SLAMF7ANXA5ANXA4CTLA-4SLAMF1SLAMF6CD84/SLAMF5SH2D2ALINC01550IL4RCCR7SATB1
Genes (25): TNFAIP6, TIGIT, GZMA, MAF, ANXA4, LAG3, CXCL13, IL4R, IRF5, TBXAS1, CCR7, TOX, SLAMF6, SH2D2A, CTLA4, IFNG, SLAMF1, TNFRSF18, SLAMF7, GZMK, ANXA2, ANXA5, CXCR3, TNFRSF4, SATB1
